Paper: PMC12141454
Gene lists read by software from the paper's tables and supplementary files (Rummagene). Names were converted to human gene symbols, whatever the organism studied; row order is not kept.

Column: 41598_2025_3111_MOESM2_ESM.xlsx-Table_S4-Gene
Genes (133): PIK3CA, HIPK4, PSMA3, PSMD8, PSMC2, HSP90AB1, PSMD4, PSMB3, PSMC6, CDK9, ABL2, PSMA1, PSMB11, AKT1, FGFR3, ERBB2, HDAC10, PSMD7, HDAC7, YES1, PSMB9, CDK4, PLK4, TNIK, PSMD12, HDAC6, ALK, DDR1, FGFR2, PSMB7, STK4, CDK5, FKBP1A, MAP2K1, FGFR4, HDAC2, MTOR, ABL1, EGFR, FGFR1, PSMD11, BCR, FLT4, CDK2, AURKC, NUAK1, PSMA2, PSMC1, HDAC4, FYN, PSMA5, PRKACA, ERBB4, JAK1, MET, AURKA, HDAC9, PLK3, PSMA4, HDAC3, BRD4, PSMB5, PSMD14, MAPK14, PSMD3, AR, BTK, PSMC3, PSMA7, PSMA6, PLK1, HDAC5, SLC46A1, PSMB8, PDGFRA, SEM1, PSMD2, SRC, BRAF, MAP3K9, PSMB1, NQO2, HSP90AA1, HDAC8, PSMC4, FLT1, DHFR, PSMB4, PSMD13, PLK2, MAPK1, MST1R, AURKB, TYK2, INSR, KDR, CYP19A1, RET, PSMB10, PSMD6, PDGFRB, ERBB3, RAF1, PSMA8, LCK, CSF1R, CDK1, PIK3CB, PSMD1, PSMB6, BMX, ADRM1, SYK, NCOR2, FLT3, MAP2K2, HDAC11, PIK3R1, KIT, PIK3CG, JAK3, PIK3CD, TNK2, PTK6, PRKDC, PSMC5, PSMB2, AXL, DDR2, CCNT1, IGF1R, JAK2, HDAC1
